Source: Rummagene, which extracts columns of genes from supplementary tables. Genes are given as human symbols even where the study used another organism, and not in the table's order.

Genes (6): CAT GPX3 HRG PIGR PPBP SAA4
Column: kjp-57-5-489.nxml--Gene_name
Caption: were overexpressed in CE-exo and 3 proteins that were downregulated in CE-exo (Fig. 3A; **Table 2**)  Proteins differentially regulated in exosomes isolated from patients infected with Echinococcus granulosusPIGRPPBPCATIGHV3-30-5SAA4HRGGPX3COLECT11

Paper: PMC6851256
